Gene lists read by software from the paper's tables and supplementary files (Rummagene). Names were converted to human gene symbols, whatever the organism studied; row order is not kept.

Genes (5): GAPDH CYBB IL1B IL6 TNF
Column: molecules-28-03324.nxml--Official_Symbol
Caption: obtained by employing a LightCycler® 480 System (Roche Molecular Systems, Inc., Pleasanton, CA, USA). **Table 1**  The list of primers used for qRT-PCRIL1BIL6TNFCYBBGAPDH

Paper: PMC10146178
